Gene lists read by software from the paper's tables and supplementary files (Rummagene). Names were converted to human gene symbols, whatever the organism studied; row order is not kept.

Genes (46): ACTR3B, ANLN, BAG1, BIRC5, BLVRA, CCNB1, CDC20, CDC6, CDH3, CENPF, CEP55, CXXC5, EGFR, ERBB2, ESR1, EXO1, FGFR4, FOXA1, FOXC1, GPR160, GRB7, KIF2C, KRT14, KRT17, KRT5, MAPT, MELK, MIA, MKI67, MLPH, MMP11, MYBL2, NAT1, NDC80, NUF2, ORC6, PGR, PHGDH, PTTG1, RRM2, SFRP1, SLC39A6, TMEM45B, TYMS, UBE2C, UBE2T
Column: Data_Sheet_4.XLSX-Table_S3-Supplementary_Table_S4_PAM50_Gene_List
Caption: included (Supplementary Table S3). The 50 genes in the PAM50 gene list (Supplementary Table **S4**)  Click here for additional data file

Genes (94): ABCB1, ABCC1, ABCC2, ABCC3, ABCC4, ABCC5, ABCG2, ADH1A, ADH1B, ADH1C, ADH4, ADH5, ADH6, ADH7, AKR1A1, AKR1B1, AKR1B10, AKR1C3, ALDH1A1, ALDH2, ALDH3A1, ALDH5A1, CAT, CBR1, CBR3, CYP2A6, CYP2B6, CYP2C19, CYP2C8, CYP2C9, CYP3A4, CYP3A5, DHFR, DPYD, DPYS, ERCC1, ERCC2, ERCC4, FPGS, GGH, GPX1, GSTA1, GSTA2, GSTA3, GSTA4, GSTA5, GSTM1, GSTM2, GSTM3, GSTM4, GSTM5, GSTO1, GSTO2, GSTP1, GSTT1, GSTT2, GSTZ1, MGMT, MLH1, MSH2, MTHFR, NDUFS2, NDUFS3, NDUFS7, NFKB1, NOS1, NOS2, NOS3, NQO1, POR, PPAT, RALBP1, RRM1, RRM2, SLC22A16, SLC22A7, SLC29A1, SMUG1, SOD1, TDG, TK1, TOP2A, TP53, TYMP, TYMS, UCK1, UCK2, UGT2B7, UMPS, UPB1, UPP1, UPP2, XDH, XRCC3
Column: Data_Sheet_2.XLSX-Table_S1-Supplementary_Table_S2_Genes_involved_into_the_PK_PD_pathways_of_chemotherapy_drugs_as_shown_in_the_PharmGKB_database
Caption: pathways of the chemotherapeutic drugs used in the SUCCESS-A trial were identified (Supplementary Table **S2**)  Click here for additional data file

Genes (15): CBR3, CCNK, CYP2C8, FOXO1, GNL3, INSR, IRS1, NOS1, PERP, PIK3R2, PPP2R5D, RBX1, TOP2A, TP53, TP53AIP1
Column: fphar-09-00158.nxml--Gene
Caption: Table **2**  Single-nucleotide polymorphisms (SNPs) associated with risk for chemotherapy-induced neutropenia (p < 1.0E-04) in women with breast cancer recruited to the SUCCESS-A trail (n = 3252) and expression quantitative trait loci (eQTL) analysis in lymphoblastoid cell lines (LCLs)FOXO1PERPPIK3R2HMMR/CCNG1IRS1TP53INSRCCNKRBX1PPP2R5DTOP2ANOS1CBR3CYP2C8TP53AIP1GNL3

Genes (12): BRAF, ERRFI1, FKBP5, PHLPP1, PHLPP2, SIRT2, SIRT3, SIRT4, SIRT5, SIRT6, SIRT7, TCL1A
Column: Data_Sheet_5.XLSX-Table_S4-Supplementary_Table_S5_Genes_studied_in_house_that_involved_in_chemotherapy_response_and_toxicity
Caption: genes that had been identified in previous cancer studies in our laboratory (Supplementary Table **S5**)  Click here for additional data file

Paper: PMC5859084
